Paper: PMC11742484
Gene lists read by software from the paper's tables and supplementary files (Rummagene). Names were converted to human gene symbols, whatever the organism studied; row order is not kept.

Column: 13019_2024_3199_MOESM1_ESM.docx-0-ABCD1
Genes (18): ABCD2 ACAA2 ACAD9 ACADL ACADM ACADS ACADVL ACAT1 ACOT1 ACSL1 ACSL3 ACSL4 ACSL5 ACSL6 ACSM1 ACSM2A ACSM2B ACSM3

Column: 13019_2024_3199_MOESM1_ESM.docx-0-ACSBG1
Genes (18): ACOT7 ACSBG2 ADH1A ADH1B ADH1C ADH4 ADH5 ADH6 ADH7 ALDH1B1 ALDH2 ALDH3A2 ALDH7A1 CPT1C CYP4A11 CYP4A22 ECI1 ECI2

Column: 13019_2024_3199_MOESM1_ESM.docx-0-CPT1B
Genes (17): ACAA1 ACAT2 CPT2 CRAT CROT ECHS1 ETFA ETFB ETFDH HADH HADHA HADHB HSD17B10 PEX11G PEX13 PEX14 SLC25A20

Column: 13019_2024_3199_MOESM1_ESM.docx-0-MCAT
Genes (17): ELOVL1 ELOVL2 ELOVL3 ELOVL4 ELOVL5 ELOVL6 ELOVL7 HACD1 HACD2 HACD3 HACD4 HSD17B12 MECR OLAH OXSM PPT1 PPT2

Column: 13019_2024_3199_MOESM1_ESM.docx-0-ACSM4
Genes (17): ACACA ACACB ACADSB ACLY ACOT2 ACOT4 ACOX1 ACOX3 ACSS1 ACSS2 ACSS3 ALDH9A1 CPT1A EHHADH FASN GCDH TECR

Column: 13019_2024_3199_MOESM1_ESM.docx-1-Gene
Genes (49): ACAA2 ACACA ACAD9 ACADL ACADM ACADS ACADSB ACADVL ACAT1 ACAT2 ACLY ACOT2 ACOT4 ACOX3 ACSBG2 ACSL1 ACSL3 ACSL4 ACSL5 ACSL6 ACSM1 ACSS3 ADH1A ADH1B ADH1C ADH5 ALDH1B1 ALDH2 ALDH7A1 ALDH9A1 CPT1B CPT2 CROT ELOVL1 ELOVL4 ELOVL5 ELOVL7 ETFDH HACD1 HADH HADHA HSD17B10 HSD17B12 MECR OLAH PEX13 PPT1 SLC25A20 TECR

Column: 13019_2024_3199_MOESM1_ESM.docx-10-Gene
Genes (7): ACSBG2 ACSL3 ALDH2 CPT1B CPT2 ELOVL4 HSD17B10
